Paper: PMC13781761
Gene lists read by software from the paper's tables and supplementary files (Rummagene). Names were converted to human gene symbols, whatever the organism studied; row order is not kept.

Column: 41586_2026_10976_MOESM1_ESM.pdf-17-Unnamed_1
Genes (14): AHSG ALB AMBN AMELX AMELY AMTN COL11A2 COL17A1 COL1A1 COL1A2 COL5A1 COL5A2 ENAM MMP20

Column: 41586_2026_10976_MOESM1_ESM.pdf-18-Unnamed_1
Genes (8): COL15A1 COL1A1 COL1A2 COL2A1 COL5A1 COL5A2 SERPINA1 SERPINC1
